Source: Rummagene, which extracts columns of genes from supplementary tables. Genes are given as human symbols even where the study used another organism, and not in the table's order.

Genes (8): FASN, HDAC7, IL17RE, MOGAT1, PHTF2, PRKCD, RELL1, RORA
Column: v1.xml-Table_3-Gene_Name

Paper: PMC6825576
